Gene lists read by software from the paper's tables and supplementary files (Rummagene). Names were converted to human gene symbols, whatever the organism studied; row order is not kept.

Genes (6): IL13 TSLP IL4 CRLF2 IL6 IL5
Column: v1.xml-Table_1-Primer

Paper: PMC4458395
